Paper: PMC6659703
Gene lists read by software from the paper's tables and supplementary files (Rummagene). Names were converted to human gene symbols, whatever the organism studied; row order is not kept.

Column: 41467_2019_11282_MOESM4_ESM.xlsx-Figure_6f-Unnamed_1
Caption: < 0.01; ***p < 0.001; ns, not significant, Source data are provided as a **Source Data**  Source Data
Genes (5): MDC1, PRKDC, DCLRE1C, CHEK2, TAOK1
